Paper: PMC3695352
Source: Rummagene, which extracts columns of genes from supplementary tables. Genes are given as human symbols even where the study used another organism, and not in the table's order.

Column: AN20758251-17-040.nxml--Gene
Caption: **Table 1**  The ratio between the gene expression levels in the X chromosomes in female and male platypus cells and frequency of their monoallelic expression [10]Ox_plat_124086ZNF474LOXAPCSHBFBXO10EN14997SEMA6ADMRT2SLC1A1
Genes (8): APC, DMRT2, FBXO10, LOX, SEMA6A, SHB, SLC1A1, ZNF474
